Paper: PMC7040162
Gene lists read by software from the paper's tables and supplementary files (Rummagene). Names were converted to human gene symbols, whatever the organism studied; row order is not kept.

Column: DataSheet_1.docx-2-Cytokine_ng_10-6_cells; DataSheet_1.docx-3-Cytokine_ng_10-6_cells
Caption: 0.16 undergoing surgical resection for lung carcinoma and who had not previously undergone chemotherapy (**Table S1**)  Click here for additional data file
Genes (5): CXCL8 CCL5 CCL20 IL6 CCL2
